Paper: PMC11320879
Gene lists read by software from the paper's tables and supplementary files (Rummagene). Names were converted to human gene symbols, whatever the organism studied; row order is not kept.

Column: 40164_2024_550_MOESM1_ESM.docx-3-Gene
Genes (14): CCL17, CCL18, CCL2, CCL21, CCL5, CD163, CD86, IL10, MRC1, SNAI1, SNAI2, TWIST1, ZEB1, ZEB2
